Source: Rummagene, which extracts columns of genes from supplementary tables. Genes are given as human symbols even where the study used another organism, and not in the table's order.

Genes (8): ASH1L KMT2A KMT2B KMT2C KMT2D KMT2E SETD1A SETD1B
Column: HUMU2024-9933129.nxml-Table_1-Gene; HUMU2024-9933129.nxml-Table_3-Gene; 9933129.f2.docx-1-Gene

Genes (7): ASH1L KMT2A KMT2B KMT2C KMT2D KMT2E SETD1B
Column: HUMU2024-9933129.nxml-Table_1-Symbol

Paper: PMC11925151
